Paper: PMC11268482
Gene lists read by software from the paper's tables and supplementary files (Rummagene). Names were converted to human gene symbols, whatever the organism studied; row order is not kept.

Column: SC-015-D4SC03054K-s001.pdf-56-O1; SC-015-D4SC03054K-s001.pdf-57-O1; SC-015-D4SC03054K-s001.pdf-62-O1; SC-015-D4SC03054K-s001.pdf-63-Atom
Genes (11): BBS9 C12orf57 C2 C3 C4A C5 C6 C7 C9 PLAC8 SUPT20H

Column: SC-015-D4SC03054K-s001.pdf-58-C15
Genes (7): BBS9 C2 C3 C4A C5 C6 C9

Column: SC-015-D4SC03054K-s001.pdf-59-C4
Genes (7): BBS9 C12orf57 C2 C5 C6 C9 SUPT20H

Column: SC-015-D4SC03054K-s001.pdf-59-C7
Genes (6): C2 C3 C4A C5 C6 C7

Column: SC-015-D4SC03054K-s001.pdf-59-C11
Genes (6): C12orf57 C2 C6 C9 PLAC8 SUPT20H

Column: SC-015-D4SC03054K-s001.pdf-59-N1
Genes (6): C12orf57 C3 C4A C5 C6 PLAC8

Column: SC-015-D4SC03054K-s001.pdf-60-D
Genes (6): BBS9 C12orf57 C5 C6 C9 PLAC8

Column: SC-015-D4SC03054K-s001.pdf-64-C4
Genes (6): BBS9 C12orf57 C3 C4A PLAC8 SUPT20H

Column: SC-015-D4SC03054K-s001.pdf-65-C16
Genes (7): BBS9 C2 C4A C5 C6 C9 SUPT20H

Column: SC-015-D4SC03054K-s001.pdf-65-C13
Genes (6): C12orf57 C3 C4A C9 PLAC8 SUPT20H

Column: SC-015-D4SC03054K-s001.pdf-65-C12
Genes (6): C12orf57 C2 C3 C4A C9 SUPT20H
